Source: Rummagene, which extracts columns of genes from supplementary tables. Genes are given as human symbols even where the study used another organism, and not in the table's order.

Genes (5): EGFR, FGFR3, FLT3, HRAS, RET
Column: nlaa022.nxml--Gene_ID
Caption: and sequenced. The mutations that the 2 individuals shared in common are shown in **Table 2**  Next Generation Sequencing Data on Nonneoplastic Brain TissueHRASFGFR3CSFIREGFRRETFLT3

Paper: PMC7160617
